Paper: PMC10832469
Gene lists read by software from the paper's tables and supplementary files (Rummagene). Names were converted to human gene symbols, whatever the organism studied; row order is not kept.

Column: main.nxml-Table_2-Unnamed_0; main.nxml-Table_3-Unnamed_0; main.nxml-Table_4-Unnamed_0; main.nxml-Table_5-Unnamed_0
Genes (6): C6orf47, PRB3, GPANK1, MSH5, BAG6, CLIC1
